Paper: PMC11172533
Source: Rummagene, which extracts columns of genes from supplementary tables. Genes are given as human symbols even where the study used another organism, and not in the table's order.

Column: ijms-25-06029.nxml-Table_3-mRNA
Genes (10): ADARB1, CFL2, CRY2, DDX23, DDX47, FOXO1, GAPDH, NPC1, PARK7, ZBED6
